Source: Rummagene, which extracts columns of genes from supplementary tables. Genes are given as human symbols even where the study used another organism, and not in the table's order.

Genes (23): ETS2, ETV4, FOXH1, ID1, JARID2, LIN28A, MYC, MYCN, NANOG, NR5A2, PDLIM1, POU5F1, PRDM14, RUNX1T1, SOX2, TRIM24, TRIM25, VENTX, ZIC2, ZIC3, ZNF398, ZNF649, ZNF90
Column: 42003_2023_5594_MOESM3_ESM.xlsx-supp_table1-Gene_symbol
Caption: hiPSCs were deposited into the Gene Expression Omnibus (GEO) database under the accession number GSE2**1**  Supplementary Data 1

Genes (103): ARID4B, CEBPZ, CENPK, CHAF1A, CHD7, CHURC1, CITED2, CRABP2, CTNNB1, DDB2, DNAJC2, DNMT1, DNMT3A, EIF5B, ETS2, ETV4, ETV5, FOXH1, FXR1, GTF3A, GTF3C5, HDAC1, HES6, HMGB2, HMGN3, HNRNPR, HTATIP2, ID1, ID3, ILF3, IRX2, JADE1, JARID2, JMJD1C, KAT7, KDM5B, LIN28A, MAF1, MAZ, MCM4, MCM7, MED1, MIS18BP1, MKI67, MPLKIP, MYC, MYCN, NAA15, NANOG, NAP1L4, NIFK, NONO, NR2F6, NR5A2, PAPOLA, PAXBP1, PDLIM1, PHF3, PLK1, PNRC2, POU5F1, PRDM14, PRP4K, PTTG1, RAD51, RBCK1, RSF1, RUNX1T1, SALL2, SALL4, SKIL, SNW1, SOX15, SOX2, SOX3, TADA3, TARDBP, TCEA1, TCF3, TCF7L1, TGIF1, TOP1, TRIM24, TRIM25, TRIM27, TSC22D1, UBTF, UTF1, VENTX, YTHDC1, ZFP36L1, ZFP36L2, ZIC2, ZIC3, ZNF22, ZNF24, ZNF326, ZNF398, ZNF593, ZNF649, ZNF90, ZNHIT3, ZSCAN10
Column: 42003_2023_5594_MOESM4_ESM.xlsx-figure_5bc-Gene
Caption: hiPSCs were deposited into the Gene Expression Omnibus (GEO) database under the accession number GSE**2**  Supplementary Data 2

Genes (6): NANOG, POU5F1, PRDM14, RUNX1T1, SOX2, UTF1
Column: 42003_2023_5594_MOESM4_ESM.xlsx-figure_5f-Gene
Caption: hiPSCs were deposited into the Gene Expression Omnibus (GEO) database under the accession number GSE**2**  Supplementary Data 2

Paper: PMC10754834
